Paper: PMC12619424
Source: Rummagene, which extracts columns of genes from supplementary tables. Genes are given as human symbols even where the study used another organism, and not in the table's order.

Column: 40814_2025_1720_MOESM2_ESM.docx-13-QN
Genes (6): BAG6 MSH5 GPANK1 PRB3 C6orf47 CLIC1

Column: 40814_2025_1720_MOESM2_ESM.docx-22-FAMILY_PLANNING
Genes (7): KRT3 KRT9 KRT5 KRT10 KRT1 KRT4 KRT7
